Paper: PMC11871282 (part 5 of 14)
Source: Rummagene, which extracts columns of genes from supplementary tables. Genes are given as human symbols even where the study used another organism, and not in the table's order.

Column: 12672_2025_1989_MOESM2_ESM.xlsx-Hypermethylated_CpG_sites-GSE39446
Genes (273): IL1RN, NOS3, ADGRF5, MUC1, GABRA5, IKZF1, ARAF, SYK, MMP7, ITK, MMP19, ABCC2, TM7SF3, TIE1, EDNRB, CXCL9, IL16, FABP3, ARHGAP9, SMAD2, LMTK2, CASP10, TIMP1, IGF2R, GP1BB, MSH3, HLA-DOA, MEST, SNRPN, NID1, TRIP6, DSG1, LCN2, APOA1, FOLR1, LMO2, CXCL8, HLA-DPA1, C4B, AFF3, CAVIN3, MST1R, AGXT, WEE1, INS, HLA-DPB1, EGF, BCR, IL1B, TFE3, FER, CSF2, CEACAM1, CSF1R, DKC1, TNFSF8, IL4, FMR1, SEMA3A, IFNGR2, MAPK9, LAT, GLI2, PI3, EPHB6, IL10, BRCA1, SFN, DNAJC15, OSM, PECAM1, ZAP70, CYP2E1, CTAG1B, SLC22A3, CCNE1, PTHLH, LTB4R, CSF3R, RAN, HOXB13, ARHGDIB, RIPK3, IL6, DMP1, IAPP, MMP10, ADGRE3, PMP22, IL13, HLA-DRA, WRN, FRK, RUNX3, MPO, IL2, NFKB1, SFTPA1, PRDM2, ICAM1, BTK, GRB10, TFF2, S100A12, BMP4, ERN1, P2RX7, GFAP, UGT1A1, CASP8, PADI4, B3GALT5, FGR, RHOH, SERPINA5, ABCB4, ERG, ITGA6, MYBL2, DHCR24, NUCLEOLIN, GLA, EPHX1, LTA, SRPK3, ATP10A, CD34, SLC6A8, S100A4, DLC1, IFNG, MFAP4, SERPINB2, WNT8B, LMTK1, MXI1, DCN, EVI2A, VAV2, PDGFRB, HDAC9, PROM1, LIG3, MKRN3, KRT1, APOC2, SIN3B, CTNNA1, CD2, DIRAS3, SOD3, SLC67A1, PARP1, GLI3, THBS2, HDAC1, MSH2, ZIM3, NOS2, CD86, CCL3, PLAGL1, GNG7, EPHB4, JAK3, TRIM29, GUCY2F, FGF7, SPP1, PPARG, IL18BP, MUSK, ST6GAL1, PDX1, NBL1, NOD2, ACVR1, MLLT6, DNMT1, HLA-DQA2, MMP1, PTPN6, SRC, MPL, VAMP7, TNFRSF1A, DDB2, PLG, BMPR1A, THPO, GPATCH3, CTAG2, MAGEA1, GADD45A, CPA4, HLA-DOB, PGR, GNMT, SPI1, PTH1R, CDK16, ICA1, MCF2, ASB4, NOTCH4, CSF3, AFP, AIM2, MAGEL2, GNAS, NEU1, BCL2L2, SLC14A1, MAPK14, FANCA, MAPK4, E2F3, RAB32, KLK11, CLDN4, BCAP31, CDH17, CRIPTO, CTLA4, S100A2, SFTPB, BLK, GFI1, MAS1, FGF9, SERPINB5, BMPR2, PTPRH, USP29, PRSS50, FGFR4, LIF, MMP9, DES, BGN, HTR2A, VAMP8, IL12B, SFTPD, CD1A, PRSS1, APBA2, GML, APOC1, CREBBP, TNFSF10, TUBB3, HGF, MAGEC3, RYK, GABRG3, SPDEF, TMPRSS4, LCK, ZIM2, DSC2, HSPA2, MMP8, PSCA, NDN, FGF6, CAPG, PTK6, CHD2, NNAT, SFTPC, TNF, CHI3L2

Column: 12672_2025_1989_MOESM2_ESM.xlsx-Hypermethylated_CpG_sites-GSE64112
Genes (246): MCM2, PLAU, STK11, KRT5, PGR, PAX6, MOS, IL1B, IL11, MAPK12, BMPR2, CD34, FGFR2, AOC3, PPAT, NOS3, APBA2, ENC1, TNFRSF10A, HLA-DRA, FGF1, MPL, EIF2AK2, EDN1, GABRG3, DST, SPP1, THBS1, LIG4, CFTR, SLC5A8, TM7SF3, LOX, GNAS, ITK, PLAUR, CDK16, APOC1, HOXC6, ID1, ACVR2B, ZAP70, PI3, GNG7, MAP3K9, SLC6A8, SRC, MYBL2, NTRK1, SLC22A3, NPR2, CPA4, GFAP, MMP9, DSC2, PECAM1, MAPK4, CDKN1A, HDAC11, PTHLH, MMP7, HDAC5, NOD2, CSTB, ETS1, EGF, JAK2, ELL, CRIP1, BLK, PTK7, HLA-DOA, DAPK1, APOC2, EPHB1, MTA1, CTNNB1, FABP3, DLC1, PTGS1, XPC, IFNG, DDB2, BRCA1, FANCE, NID1, FGF9, CCR5, MPO, EDNRB, HLA-DQA2, PRSS1, MAGEC3, HLA-DPA1, TES, CHFR, KRAS, SEMA3B, MYLK, HOXA9, RUNX3, GNMT, RAB32, FGF6, IGF2, GML, TCF7L2, DUSP4, CREBBP, UNG, PRKAR1A, SPI1, PHLDA2, TNFRSF10D, S100A4, FZD9, IL16, JAK3, GPX3, FOSL2, MMP3, ZP3, DSP, STAT5A, MYB, TK1, S100A2, TGFBI, LAMC1, CAVIN3, PDGFB, DDR1, PDGFA, PTPRH, IHH, ICA1, ERN1, ARHGDIB, TNFRSF1B, CDKN2A, SPDEF, SERPINA5, HGF, HPSE, TIMP1, JAG1, CHI3L2, INS, BCAM, WNT8B, CDK6, APOA1, ACVR1, ITPR3, GADD45A, LIF, RARRES1, ERG, PDGFRB, TUBB3, MLH3, HOXB13, PODXL, PLXDC2, CYP2E1, NDN, SIN3B, SERPINB2, GUCY2D, FER, DIO3, IL12B, IKZF1, ARHGAP9, ATP10A, BCAP31, KRT1, KCNQ1, CTNNA1, IGF1, B3GALT5, CDKN2B, PADI4, NOTCH1, NEU1, SFTPC, HOXA11, PPARG, VEGFB, CASP10, CSF3R, HDAC9, CDH17, ERBB2, IL6, DAB2, CASP3, HLA-DOB, MUSK, TEK, IL1RN, IGFBP6, PTPRG, TNFSF10, CCNE1, IL2, SYK, SEMA3C, FMR1, DCC, MCM6, DLG3, OSM, L1CAM, ITGB1, RARA, IGF2R, ABCA1, MMP10, CADM4, GRB10, OPCML, PYCARD, VAMP8, PROM1, ERBB3, WNT1, MFAP4, TNFSF8, IRF5, EPHA2, POMC, CHGA, BMP4, NOTCH4, IL17RB, DNAJC15, ROR1, GATA6, JAG2, ADGRE3, CREB1, CTLA4, FANCA, CD1A, PMP22

Column: 12672_2025_1989_MOESM2_ESM.xlsx-Upregulated_Microaaray-GSE9348
Genes (2075): PLK3, RFC3, TULP4, KBTBD2, SACK1H, ODF2, SRGN, EPPK1, DUSP14, AKT2, INS-IGF2, FANCI, SULF1, CYP4X1, AMOTL2, EPHB3, PFDN4, TRAF2, UGGT2, PIMREG, LSM14B, SOX11, NEBL, NCAPD3, ABLIM2, NXF2B, CHEK1, COL1A1, GPR85, ZFP41, PHF20, EIF3B, ZNF792, SNX5, PLAAT3, ATIC, SSB, TYRO3, GJC1, WIZ, TRAF5, TNS4, VAPB, CD1B, PCMTD2, TMPRSS13, SLC4A11, TNRC18, FUS, CDK4, MTCL2, GOSR2, LPCAT1, MTSS2, CXCL10, LOXL2, PLXND1, TRIO, SHB, SERPINH1, NCOR2, DNM3, UBE2H, PMS1, KIF21B, AGO2, MYL12A, COMP, SIM2, S100A4, REEP1, UBAC2, HS6ST2, LTB4R, SLC12A8, TEAD4, FBXL2, WDR46, MYH10, SPDL1, MTAP, EXOSC3, FJX1, MLLT10, SCRN1, CFAP73, SLC29A2, TMEM259, POGK, CARS2, PLTP, NFE2L3, ITGA2, NOP2, STMN1, CAB39L, DHX34, LRRN1, WEE1, NUF2, CSPP1, TP53RK, TRIM28, EIF4G1, PUS1, REG3A, CORIN, LRP11, USP46, DGKZ, RAE1, TOP1MT, CALU, CCDC18, NOTUM, YRDC, CEBPB, CCND2, EIF6, PRAF2, MCRIP1, UBE2T, ROBO2, KRI1, DIO2, SBK1, GSTP1, NPHP1, MEGF6, POLD2, TMEM201, BRCA2, CST4, ELOVL5, DSC3, COIL, SULT2B1, PLXNA1, SUPT16H, IGF1, PSMB7, SLC7A1, CEP83, ISM1, ZNF697, ADGRG1, CIBAR1, TIRAP, EPSTI1, GMPS, PODXL, CIP2A, RHBDF2, ADRM1, TSR1, PSMG4, GYG2, FLT4, S100A11, PCIF1, DLX6, SLC2A8, SLC6A20, CENPN, MFSD2A, FGF18, CHD4, FBXO5, COL8A1, COMT, TCFL5, SOX9, POMGNT2, SUSD3, AGTPBP1, SGO2, MTRF1, METTL6, SLC5A6, H1-5, NFKB2, ACAN, NAA10, H4C15, LRRC36, TRIM29, ACSL6, CD81, CENPI, PPIL1, C5orf24, TAF8, OTUD4, LPCAT2, NEK2, SERPINE1, RCL1, CLDN2, DYRK3, CXCL6, SLC27A5, FKBP14, ANK1, ST6GALNAC5, DBF4, NUP205, SHISA9, FIRRM, MATN3, ZNF696, RTCA, QPCT, SNX21, GBP1, EME1, CXCR2, ANKRD16, COX20, AP1S2, CEP55, TGFB2, TTC9, POFUT1, HSD3B7, CXCL3, HTRA3, TOMM34, WDR43, TAB3, GUCY1A1, TOP1, DCAF15, SGO1, MFAP3L, OSM, GATC, LRRC14, PRKDC, SMTNL2, TRIP13, MMP3, MAGEA11, HPDL, PPAN-P2RY11, MFSD12, MOK, PEDS1-UBE2V1, ADAMTS9, STIP1, HES6, MIS18BP1, B3GAT3, ORC1, NRP2, GTF2A1, ADAMTS6, SOCS3, BICD2, CPXM1, PLA1A, SMYD5, OLFML2B, CD276, FOXC1, EPOP, BOK, KAT2A, PPIH, DDX11, PPRC1, APOOL, LRRC61, CBFB, ACKR3, MTURN, FTSJ1, ATP11C, BYSL, ACTL10, STRIP2, CCNF, VPS13C, HLCS, RPL7L1, ACBD6, UBE2O, ABHD11, FHL3, SCD, PHGDH, HACD1, CLEC16A, GCAT, LYN, TEAD2, WT1, ABI2, POLQ, COXFA4L2, KIF14, NOB1, RUBCNL, ELK4, SP6, NAA15, FBL, FLAD1, CKS1B, FLVCR1, TULP3, RNF182, STOX1, FOXS1, ATRX, COL5A1, ALYREF, HBEGF, SNAPC1, NMU, DCUN1D5, TLCD3A, GTF2IRD1, SYT7, RTL10, CIMIP2C, CERCAM, TMEM154, MSX2, NCDN, IRX3, SNX10, PHKA1, CD55, IRX2, STRAP, SH3PXD2B, GPR84, CCNE1, TMTC3, SLC39A3, NAV2, BCL6, PRKCSH, NUP155, EMG1, E2F7, ITIH3, PDCD5, WDR12, QPRT, MRPL39, NUSAP1, PML, MYC, IL1RAP, DDX31, KIAA1958, GUCY2D, NUP98, PDGFB, DHODH, SLCO1B3, PHF14, SPC24, SFXN3, COL10A1, ITGB8, LAGE3, CENPW, VCAN, HM13, CHD6, ERCC2, MATCAP2, COL6A3, GREB1, SNRPB, SINHCAF, KRT15, C2CD4A, G6PC3, KLHL7, DKK2, TRMT6, ALG3, KANSL3, LDB1, DEPDC1B, ANO6, DNAAF4, PLCG1, CMTM7, NIPBL, ACD, AJUBA, FSTL1, ZNF598, SSX2IP, G6PD, DUOXA1, PCDH17, PLPPR4, LDLRAD3, LRRC3, SURF2, EGR2, FZD3, PODXL2, BET1L, IZUMO4, HJURP, CDK5R1, MTERF3, THBD, FOLR1, SPIN3, DIMT1, AHDC1, MCM7, YBX3, MYBBP1A, GPR143, TKT, NLE1, ZNF511, STK4, RASGEF1B, CBX2, TGS1, BCAP31, SHROOM4, DDX10, FIGNL1, ITGA9, VARS1, ZNF503, PCOLCE, CDCA5, TMEM161A, GPATCH4, GDF11, COL1A2, ZNF121, GNB1L, POU5F1B, CHAF1B, KCNJ8, COA1, VSNL1, KRT23, UTP6, PLEKHA8, DBN1, HIP1, TFR2, NFIB, TPTEP2-CSNK1E, USP11, PALB2, PARD6B, CFAP92, APCDD1, SYNCRIP, KRT6B, TROAP, FOXM1, C19orf44, HPRT1, CLDN19, TONSL, EMC8, ANGPT2, RAD54L, BLACAT1, TMPO, CENPL, SLC29A1, HECW2, LPIN1, TXNRD3, THEM6, DHRS2, KATNB1, KRT80, OXLD1, SUV39H2, TAF4, IER2, CMSS1, SH3TC2, FSBP, CDKN2A, RAB31, TTLL4, CCN2, PES1, SDAD1, TFAP2C, RCC1, DARS1, STK35, TPR, ODAM, AKIRIN2, UTP23, PTHLH, POP1, HDIP1, CLDN1, ZNF777, CEMIP, MRPS23, HACD3, CEP131, SAP30, MAFF, PRPF40A, SEC22C, EXO1, SPC25, VEGFA, FGB, DOK6, EXOSC8, S100A6, CHD7, CTPS1, AREG, SEMA4C, ZNF417, MND1, PEA15, HELZ2, PRR3, ARG2, CLCN5, RAD23A, CCDC167, ZBED6, ASPHD1, RAD51D, TENT4B, ZNF584, POLR1G, PMCH, WDR49, MEIS3, MACC1, SLC1A4, GDAP1, PHLDA1, OTUD6B, CHEK2, ITGBL1, PRRT3, ANOS1, KIZ, MORC4, PRRC2B, PDIA2, DTD1, USP36, KIAA1143, ELK1, EGFL6, ORC6, NT5C3B, ARL9, SLC4A2, SLC38A5, SUPT3H, UTP20, COL12A1, RAB23, KLHL21, HID1, NOP58, SRRM2, PTPN11, SORD, S100A2, ASPM, ROBO1, TFDP1, PARVB, PALD1, GTF3C3, YDJC, NHS, ABCC1, XPO5, CXCL9, ZNF749, DCPS, UTP14A, SLC25A15, NOL6, ABCE1, TMCC1, SMIM24, PLPP4, FOXQ1, BGN, DYNC1H1, RAD54B, NAB2, MAD2L1, KIF26B, CALD1, C1QTNF5, TBC1D31, GZMB, DSG3, RPF2, SGIP1, DSCC1, SLC8A1, AGT, DDX39A, JPH1, PRSS33, GDF15, MKX, SLC35H1, BBX, CDKN1C, CLBA1, PATL1, ZFP36L1, CGREF1, DBNDD1, ARHGAP11A, TMEM237, NXT1, NBN, ETV4, CCNB2, CDCA2, FAP, BFSP1, ATRIP, EP400, AP3D1, COL5A2, SH3GL1, USP1, RNF24, H1-3, ENAH, GPT2, NAA20, ARMC10, IER5L, EVA1A, ECE2, JAG2, GGCT, CXCL8, STEEP1, RNF208, P3H4, NFIC, CCDC136, LYPD6, UTP25, RBM33, USP42, COL18A1, RASEF, PHLDA2, SLC38A7, ZNF618, FGFRL1, SLC2A4RG, FOS, RBPMS, UTP4, TRRAP, RTEL1, TWIST1, EXOSC2, ICAM1, TBC1D30, CCDC86, E2F6, CRLS1, FAM241B, RNF39, NCS1, ESRRG, HCAR3, IRS1, FAIM2, KIF4A, ULBP2, BRAT1, SAA2, TTI1, NCAPD2, NCAPG, CEP290, HSP90AB1, PSME4, COL5A3, LAMB2, MELTF, HAUS2, NPC1L1, IFITM1, PALM2AKAP2, ALG5, WDR18, ANO1, RCN1, TSEN15, DDX56, PRMT1, MMP10, ADCY3, CFB, WDR91, DNAJC10, CBX8, CETN2, CFAP69, PRPF19, SLC7A11, ADPRH, ZFTA, DAPL1, SCML1, ZNF251, FES, FSCN1, CCN4, PAGR1, STC2, BICD1, NAMPT, HSPH1, CLEC4E, PRMT7, NOLC1, POMZP3, MED1, SAXO5, KCNE3, GPALPP1, WDR77, TMEM41A, PCSK9, LMNB1, DCBLD1, NUDT14, NELFCD, ETS2, CAMTA1, TBC1D16, LRRC34, ZCCHC7, FUT1, PTMA, GINS4, PRRC2C, ALDOB, AMMECR1, ANKRD11, IL1B, TESC, ZNF264, KIF3A, PSAT1, THOC6, TAF1A, ILF3, PWP1, ITGAX, CPNE1, ELN, FAM76B, TSPAN5, WDR3, NENF, PRSS23, E2F4, DHX37, ANLN, BAZ1B, CHSY1, CDH8, NFAT5, COL4A5, LCN2, VAT1, CCND1, P3H3, CKS2, WNK3, REG1A, MZF1, HOOK3, PVR, CFI, PDGFA, RIIAD1, KIF18B, SETSIP, POLR3G, TAF1B, RPL22L1, LAPTM4B, CITED4, CCDC57, TUBB2B, COL9A3, SLC12A2, GRK3, SHH, GNB5, LEF1, CCDC88A, ZNF496, QRICH2, ERP27, SAA2-SAA4, LRFN4, LSAMP, ZGRF1, JUN, CIZ1, MBOAT7, GRB10, WRAP53, LRRC8E, SHCBP1, DYNLRB1, TTK, KICS2, FABP6, LOXL1, NLN, SLC11A2, UBALD1, PPT1, CCNL1, PPM1H, MPG, CDCA3, KDELR3, CDH26, SSBP4, PDGFRB, TMEM265, DEF8, NT5DC2, TMEM147, RHOBTB2, ZHX1-C8orf76, LIN9, CDC27, IFITM2, ITPRIP, PIK3C2A, IGF2BP3, IL4I1, NCAPH, ABCF2, ALDH5A1, NOP14, CDC25A, GALNT2, AAR2, CAMSAP2, TPM4, POLR1E, HSPD1, MTHFD1L, IGFBP7, HTRA1, LRRC2, DPEP1, NUP210, TTC17, FNDC1, BRCA1, TPP2, CST1, STX1A, CENPA, EGR1, GIT2, RRP7A, RHOB, SLC2A11, DNAAF11, TRMT1, MCM6, NFIX, RFWD3, RAPGEF2, DCTD, GFUS, MZT1, LRRC32, FOXO6, DNMT3B, MRPS17, WNK1, FBXO11, POGLUT2, ZNF74, BCL2L14, ISG20L2, KLK10, GTSE1, DCAF13, RHEB, IPO9, RRP9, DKK4, SNTB1, HOMER1, LMNB2, ZBTB40, QTGAL, POLR2D, THY1, CHAC1, POLR3H, CD44, MAD2L2, NUDCD1, S100A8, MME, RNASEH2A, PLEKHO2, AASDHPPT, PHOSPHO2-KLHL23, MSH6, HOXA11, MCCC2, CHI3L1, DACH1, TTLL11, GPR78, EVPL, PRR7, UHRF1, DSG1, SOX1, RIPK2, PELO, GID8, OIP5, OLIG3, LIMS4, ST3GAL2, DAZAP1, PKN1, IL20RA, GRHL1, SIPA1, RHOD, DDIT4, KCNK9, PIM3, CDKN3, STXBP1, TUBA4A, ARID3A, TXLNG, FAM219A, NUP62, TSPAN18, NES, HEATR6, NUP58, TMEM158, KHSRP, REG1B, MEX3D, MGST1, ZSCAN32, AADAT, MEIOC, IFITM3, FGFR4, CXCL2, IL33, SNRPA, METTL26, SEZ6L2, ODC1, ERCC6L, PABPC1L, NCOA7, KCNE4, GPR180, RNF114, RPP40, WRNIP1, CCL26, GABPB1, CKAP2L, RECQL4, LARP1, LMBR1, FOSL1, SMC1A, CENPF, REEP6, GRP, QSOX2, MED27, MTFR2, ADAMTS2, OGFOD1, IQSEC1, NOP16, SPP1, CUL4A, C5AR1, KIRREL1, PLEKHS1, ATP6V1E2, B3GALNT1, ATAT1, GLA, PDPN, SCN2A, DNMT3A, LY6E, MEX3A, SQLE, TACC3, SMARCA4, IBSP, RGS16, CDCA4, CLCN7, RAB11FIP3, FMNL2, SKP2, CSE1L, CDH11, CD47, VASH2, ATXN2L, SHISA5, IL6, FANCB, PTPN1, NONO, ADAMTS12, GAS1, SPICE1, GRIN2D, AGFG1, TNFSF11, BAIAP2, PYCR1, ZYX, PIPOX, PAK6, KIAA1217, TIMP1, LPGAT1, NTMT1, PITX1, LAS1L, FAM161A, MKI67, AMIGO2, PLEKHB1, NAV3, LRP1, POLA1, EPHX4, GART, SRXN1, SERPINE2, ALDH4A1, TDRD5, LILRB2, SLC19A1, RPL7, SMOC1, TMEM185B, LRRC15, LAMC1, SLC17A9, BUB1, DDX21, ADISSP, WDR90, PRPF4, TRIB3, CTSV, MIS18A, GAD1, SRM, PRRC2A, ABCB8, SNCAIP, NPRL3, F2RL2, BAGE, NASP, SLC7A5, SLC25A22, GPC1, ANXA9, PMEPA1, GRHL3, GNAI2, CLCN4, SF3A2, ZMIZ2, NOC4L, ATF5, PAICS, SMG9, RANBP1, CHN1, NUCKS1, DPP9, C3orf80, LDHB, EPHA2, IFT56, KLF7, SNRPB2, GPSM2, PIAS4, CAD, CYP27B1, AXIN2, MBTPS2, BMP4, DPY19L1, ZMYM5, PRC1, MMP12, GPCPD1, EPHB1, NR4A3, SON, ANGPTL2, SLC52A2, DOCK11, WDR72, POLB, TAC1, SREK1, GRIK5, WNT2, PF4, ESPL1, PAFAH1B3, ELF5, C11orf96, UGGT1, AUNIP, PHF13, LARP6, CELSR3, RANBP3, PSG11, SNU13, ZNF367, RHOQ, RPAIN, MTCL1, LAMP1, ZNRF3, TG, CPLX1, NDUFC2-KCTD14, TCF7, EEPD1, PPP1R15A, CKAP2, SERPINB5, RLIM, RTKN, BID, NAA16, NEMP1, ADCK5, EHMT2, TM9SF4, ARGLU1, TCF3, WNT5A, RPA4, UBE2S, HELLS, OLR1, AGAP3, GNPDA1, PMFBP1, PLAGL2, KMT2C, INSIG1, ZNF202, TBC1D24, POLR1D, SIK1, KRT7, MMP13, MPV17, E2F5, DNAH14, RIF1, NOPCHAP1, HDAC7, HSF1, TMEM170B, FCGR3B, ARSK, WDR4, CLEC5A, NAT14, TIMP3, HGSNAT, PROSER1, XPNPEP3, ITGA11, VWA1, LRP3, KIAA0930, ITGB1BP1, NEK6, CDK2, PLK1, CEL, NUTF2P4, TMEM132A, FITM2, EIF2S2, NOC3L, TEX10, GIGYF1, CCDC158, CCT6A, EEA1, PTDSS2, ORAI2, ZNF703, CEP152, ST3GAL1, BBLN, LIPG, CACNA1D, POLA2, MXRA7, LRRC20, EHBP1, FPR2, CRABP2, NMT1, EIF4EBP1, TOP2A, UNC5CL, NME1, STX2, CCN1, LAMA4, HIVEP3, PROX1, SACK1D, PRPF6, HSD17B7, FBN1, KIFC1, SYMPK, SLC30A2, PDLIM4, PPFIA1, TRIM46, SFRP2, TNFRSF10C, CCL3L3, PCDHB14, TMEM97, CACNA1G, CDADC1, B3GALT6, BAG4, ZNF239, ATR, EPDR1, SKA3, INPP5D, FAM111B, SUZ12, RNF183, C1orf198, DDX51, RGS1, HUS1B, NCF2, ARL4C, CLPB, YTHDC1, PRRX1, CUL3, MIF, CDH3, TM4SF1, BHLHE40, NEDD1, STK3, MYL6B, EEF1E1, SSX4B, PDP1, UCKL1, DDIAS, UBXN4, PRELID3A, PNO1, RGS4, TRABD, HMGA1, GLS2, FOXA2, KIF20B, SFRP4, TRPC4, SRPRB, LDLR, PTK7, NIFK, LMO7, IFRD2, CREBZF, AURKA, RAD51AP1, KCNQ3, NDE1, PDCD2L, LZTS3, KNL1, KIAA1549, NDUFA7, NCLN, LARGE2, CBFA2T2, GPR19, PRDM13, GRINA, RAB36, WDR59, MRPS12, SLC1A3, SFPQ, SH2D2A, CENPE, H1-4, PKMYT1, ZDHHC1, ZNF275, CSTF1, LRP8, SCARB1, CSNK1G2, GEM, AHNAK2, ARFGAP1, THOC2, JUNB, EDNRA, SKA1, ANTXR1, PSG3, IL17RD, GRAMD1A, WDR35, NOD2, MYEOV, KIF20A, DHX57, ATAD2, TEDC2, CDC45, FARP1, SLC6A6, MAP7D2, NUB1, USP27X, SHCBP1L, PLEKHA2, WDR62, GPR157, TGFBRAP1, CDC25B, FADS2, UNC93A, OSBPL8, RBM28, SRPX2, CTSH, YIPF2, NUFIP1, TBL1X, RRS1, MCM2, POLR1F, MMP14, AATF, FIBIN, SPACA3, FASN, TCN1, HNRNPDL, ZNF469, DNM1, IRF2BP1, KCNAB2, ZNF641, DNAJC6, SERPINA10, SUV39H1, ZNF3, RUVBL1, ASAP1, CCL24, PIEZO1, NOS3, PA2G4, FGF19, PNPT1, RUMY1, NR4A2, IZUMO2, IER3, CXCL16, GEMIN5, SLC39A10, TMEM150B, PHTF1, SMC3, ENO2, RSBN1L, SLCO3A1, ZDHHC9, PMS2, PROCR, LYRM4, SMOX, SRPK2, RNFT2, TCOF1, RNF43, SPARC, EIF5A2, PGP, THBS2, ANKS6, ITGA5, FNIP1, TMEM9, MSTO1, CSGALNACT1, APOLD1, UBN2, BCL2L12, SPAG4, CREM, ZNF71, FZD2, XPOT, FKBP11, E2F3, PTGS2, SMIM13, MMP7, DUS3L, ATAD3B, RBCK1, SHISA2, TRO, GAS2, APLF, PRXL2C, SIGMAR1, XYLB, SLC7A6, CCDC3, SMARCC1, FAM9A, FERMT1, GPX8, GEMIN4, TSEN54, AP1S3, ACTN1, CYP7A1, COCH, DSN1, RAB29, PRAME, KLK12, HYAL3, EPHB4, TFAM, RRP12, HS2ST1, CDC42EP2, SLCO4A1, NAP1L1, CCDC124, ATP11A, RRM2, SLC41A1, HAUS6, DRAM1, PSMG1, PGF, TGIF2, IL1RN, HABP4, FAM3B, CADPS, PHF12, RAD54L2, IQGAP3, TREM1, NOL10, SALL4, LPL, ZNF408, MET, KATNAL1, BUB1B, CNPY3, XKRX, PFDN2, RANGAP1, NUP93, GNL3L, CENPH, HENMT1, HSPBP1, EN2, INTS11, IRX5, WFS1, TNFRSF12A, LRRC37A3, TMEM231, TMEM67, ZC3HAV1L, CBX4, GAL, CLIP1, CCSAP, NPTX2, ARHGEF19, ADAM15, EGR3, OR7D2, ZNF280B, ZEB1, CCDC59, RBP4, MAP4, ASXL1, KIF2C, WNT11, CUEDC1, DUSP10, SBNO2, CLEC11A, PPP2R5C, CYTH2, PPIL2, F2R, PACSIN3, NEDD4, AEN, TRIM11, BCAT1, DTL, MORC2, PDAP1, ZMYM2, GALK1, ARHGAP18, DUSP4, CCDC78, ZNF572, TBC1D19, ZNF783, TRIB1, CCNB1, GOLT1A, ZNF391, COL9A1, S100P, TPX2, CCNA2, MCM4, HEATR1, TBL3, GPX7, TIMM50, RHPN1, INTS1, BMP7, SLC68A1, ENOX2, CEP57, TRIP6, MSX1, PATZ1, UBE2C, CTSK, MMP1, PRR11, KLHL29, SFTA2, CCDC7, ELP6, EPHB2, ZNF593, PCID2, MCM8, IRS2, NKRF, CLSPN, URB2, DOCK9, PRSS22, CCR8, SPHK1, TNFAIP6, OXTR, TUBB, CHCHD6, DENND5A, FOSB, GRM8, CDC25C, SMKR1, YARS1, PYCR3, GJA4, PTPN14, NEK5, ZXDB, CST2, SLC22A3, PPAT, MOXD1, ECT2, EIF5B, GJB3, METTL5, COL27A1, SESTD1, CDCA7, EPRS1, EREG, SART3, POM121C, MAGED2, RIOX2, MAP3K20, CRIPTO3, CNTN5, TSHZ2, KIF3C, PTP4A3, RAB15, FSTL3, PRDX4, SND1, ZNF609, SMIM29, CD248, PRKAR1B, HMGB1, TIMELESS, SYTL4, CAMKK2, DCAF16, CRISPLD1, SLC16A4, LGR5, PANX1, SLC3A2, PPBP, COPZ2, HTR1D, LAMP2, TICRR, PDRG1, CST11, TMEM63A, LYAR, HFE, ZNRD2, AZGP1, CCT7, CBX5, RBM15, ZFC3H1, CCNT1, GINS1, LIG1, NQO2, HAUS7, GNAS, WIF1, CEP89, YTHDF1, KCNH8, ERCC8, CELSR1, SPNS1, CPSF4, DLGAP5, NPEPL1, TTYH3, TIE1, ONECUT2, RACGAP1, ETV5, STMN3, CCDC74B, ZNF93, SPATA33, AQP9, MMP11, SLC25A32, ASB9, RBMS1, EPB41L2, IMMP2L, ENC1, INTS15, AKNAD1, BRD3OS, FANCM, DNAAF5, AEBP1, RBBP9, TAFA5, PLS3, ASGR1, KIF23, SLC35D3, KCMF1, EEF1D, SLC39A6, LVRN, PACC1, RCAN1, FNDC11, EIF2S3, CCDC138, S100A9, MRTO4, LRRC8B, RFC4, ZNF443, RNF17, ACLY, RAB12, CFAP20DC, TBXAS1, FN1, COL4A1, NANP, CCDC85B, FADS3, SLC13A3, CENPB, IARS1, CFAP263, CEP19, XAB2, ERC1, MVB12B, SERPIND1, SAMSN1, PLXNA3, RCBTB1, RBM26, RBP2, LCN15, CEP72, ADAT2, CSNK2A2, MRPL17, NSUN5, CCND3, FAN1, RCN3, DNTTIP1, CYP4F11, DNAAF3, H2AX, DUSP2, NOTCH3, PCP4, SHLD1, CDCA8, TDRKH, PTGES, CXXC5, SLC6A14, ADAMTS1, PMAIP1, PPP1R14B, IGFBP5, XPO4, DTYMK, ZMYND19, FILIP1L, CKAP5, GTF3A, RHEBL1, DEFA6, KCNQ1, HILPDA, SCAF4, MCM3, NCAPH2, CDR2L, CTHRC1, TCEAL4, PHF19, OXGR1, SELE, ORM2, IL11, RBM43, GALNT6, NUMA1, MTHFD2, SPRY4, DDX28, DGAT2, DDX27, SMG7, FBXO45, ATF6B, RIPOR1, FAM216A, PPP1R10, NUP160, GRAMD2A, EMD, PSMA7, PRMT3, PAQR4, PARPBP, NIT2, SEMA3F, SP5, CKMT2, KPNA2, CXCL11, CMTM8, TRIM2, ASIC1, SIN3B, FKBP10, UBE2I, PSPH, MTBP, MFAP2, TAOK1, STC1, PRR35, INHBB, NAA25, BRF1, ADAM12, PLEKHG4, ZNF142, OSBPL3, KLF16, FCRLB, SLC44A5, CXCL5, RNF25, EIF1, LY6G6F, COPS7B, SSRP1, PPP2R3B, PRPS1, FSD1, SOX4, NOX4, YAE1, COL11A1, PTTG1, TACSTD2, PLAU, TMPRSS3, NDUFAF2, SLC2A3, ESF1, NR2C2AP, C2, RUVBL2, ATP6V1C2, TMEM17, ZC3H3, CDK6, DNAJC2, STK31, CDC20, RRP1B, MTDH, DOCK7, SLC24A1, KBTBD6, TPD52L1, MECP2, CBX3, THRAP3, CDK1, HMMR, XXYLT1, SAPCD2, DNMT1, PEMT, NUDT1, TREML2, ZNF668, RPN2, CNIH3, DGKG, SEC63, RSRC1, CHAF1A, CD82, DHCR7, FRMD5, TTF2, RCAN3, UBD, TNFSF15, PPFIBP1, PLOD3, CDK5RAP2, BACE2, CUL7, INHBA, TRAP1, SLC5A1, SLC48A1, CDT1, DLGAP4, KRT17, ASNS, HMGB3, CDH6, TEAD1, CHRM3, MELK, SKIL, IPO7, BIRC5, OBSCN, CSNK1E, BACE1, FNDC3A, FXYD5, NKD1, SF3B3, WWOX, TRMT112, FMNL3, FAM131B, NCR3LG1, TGM2, ZNF800, CFAP97, SHMT2, TUBG1, GDPD5, TNFRSF10A, CEP41, BUD23, SVEP1, RTN2, PSME3, EEF1AKMT1, PER2, ENKD1, PUS7, TEX30, PAXX, ADA, SNRPF, ASCL2, TIPIN, DCAF8, NR4A1, UBAP2L, FEN1, BMAL2, NCAPG2, AHCY, TRMT2B, CCL20, FMO3, TRAIP, PDE4A, RFX3, SDC3, CHPF, STIL, SLX4IP, TPRA1, POLR3A, FAM53A, NOL9, ZNHIT2, MED13L, IPO5, SLC35F6, LONP1, DIAPH3, JADE3, PCGF3, SFSWAP, NAT10, ZPR1, CGAS, ERGIC2, PLCB4, EXOSC5, SULT1C2, CDC6, PLCB1, TADA2A, MYBL2, FREM2, SEC14L2, LIMK1, SLC2A12, GTPBP4, NRTN, NPM1, SPATA13, TPD52L2, LPAR2, WDR74, ENTREP3, RASAL2, GNG4, KCTD20, CD70, TGFBI, EFNA3, COL4A2, SLC75A1, PRIM1, POLR1B, SLC5A9, CXCL1, ESM1, RBL1, TPPP3, MCM10, RSF1, OBI1

Column: 12672_2025_1989_MOESM2_ESM.xlsx-Upregulated_Microaaray-GSE10950
Genes (1373): RRM2, ZNF488, RUNX1, CXCL10, PDCD5, PSRC1, KCNN4, PANK1, KDELR2, RPA3, PODXL2, INTS7, CHORDC1, HSPD1, OR1F1, PDPK1, FASN, UBE2T, SLC39A11, GNPNAT1, FZD10, MCM5, NUDT5, TROAP, TRIP13, FOXA3, MANEAL, NETO2, XRCC3, EXOSC3, EFNA4, LSM4, OSBP2, GSTO2, MAP7, SNTB1, SMYD2, ERO1A, PI4K2B, UCK2, PTCD1, SYTL1, MRPL17, CYSRT1, LONP1, PRSS33, RBL1, EIF3M, PHF14, GPT2, DHCR7, PNPO, SNRPA1, ARSL, PRIM1, MIX23, NXT1, NOD2, PPAT, GLA, AGMAT, ERBB3, FAM241B, MORC4, AVL9, TGM2, DSCC1, STAMBPL1, ITGB3BP, CNPY2, REEP6, PRIM2, F3, B4GALNT4, SLC39A10, RTL10, METTL27, LSM7, DPY19L4, IMPDH1, MYO6, AP1M2, CSTF3, CELSR3, CYB5B, CEACAM5, MST1R, C1GALT1, YDJC, CDK2, CEACAM6, PGF, PALB2, CMSS1, ARL6IP6, CTSV, OTUD6B, CDX2, WNK1, SMARCC2, CENPM, DFFB, HDDC3, FAM110A, SRXN1, FAM24B, RANGAP1, RASSF7, MYC, STMN1, MAPKAPK3, TRAP1, SELENOI, EBP, ZC3H8, SIRT5, KRT18, GZMB, KIF16B, TFAP4, DHODH, PDCD2L, SMAGP, POLQ, CLDN15, SULT1C2, RFC3, HPRT1, ANKRD13B, MTHFD1L, NDUFAF4, DSN1, B9D1, HES2, WNT2, FOXS1, PRMT3, TKFC, SRFBP1, MARS2, WDR12, CSE1L, ZNF816, LMO7, CPAP, FNBP1L, TXNDC5, RAB36, TLCD3A, TFDP1, ALG13, DESI1, TAF1A, EXOSC2, STC1, CDK5RAP1, FAM167A, MAPKAPK5, MCM10, RAP1GAP, CNOT9, SLC17A9, SLC7A5, TRAIP, HOXB9, KDM5C, H2AZ1, DLL4, IDE, CDC20, RPS21, PRICKLE3, HSPH1, RBM28, FMNL3, GEMIN5, PASK, EHF, MYO19, POLG2, DENND2D, POP1, SFT2D3, DDX21, SPTBN2, CARHSP1, EPS8L3, TMEM38B, FIRRM, FANCB, NAT10, RAB11FIP1, LAMP3, ESPL1, TMEM92, MTFP1, PRDX4, NPAS2, GLCE, TESMIN, MLEC, SNRPF, DCUN1D5, GPR180, EFNA1, CCND1, SLC19A1, HJURP, NOP58, ADRM1, CKAP2, HES6, DPAGT1, TNFRSF10A, C3orf52, METTL1, MAPK14, CASK, FXYD5, FGFR4, EIF2AK1, GPC2, NIP7, WDR90, IQGAP3, CMTM7, TMEM139, PLAGL2, POLB, MSLN, CBX4, ATAD2, TP53, UBFD1, HSPA14, LRFN4, SERPINA1, FAM86B1, NAA15, LAD1, DHDH, H3C12, ZNF3, KRT80, DACH1, CDC25A, POLR2D, HSPA9, ANXA3, FBL, HNF1B, PIGU, RB1, BRCA1, METAP1D, CNTNAP2, PLAUR, CCL3, MIPEP, GNLY, ATG9B, F12, DCUN1D2, NUDT8, SAMD10, GNG4, TLDC2, POLR1C, SLC7A6, MCM2, NHP2, NUP35, S100P, GTF2IRD1, NUP107, ESRP1, DNAJC3, ARMCX5, MARCKSL1, MET, ACTL6A, PIWIL1, SLC11A2, TSPAN6, KIF14, PLK4, TSEN54, NOX1, NME2, DDX54, TRNT1, TOP1MT, PFAS, RCL1, KATNB1, HMGB2, NAT9, AZIN1, XPO4, CEP152, MPLKIP, MORF4L2, GJB2, CLCN5, BCL2L12, IMMP1L, CFB, GCNT1, RPL34, JPH1, RIPPLY3, TMEM267, KIF2C, GCA, ITPA, PABPC3, ALG5, ART3, CLK1, RPN2, SNRNP48, ARFGEF3, TMEM209, BOLA2B, LAGE3, SLC3A2, ELF3, TSPAN13, ILF3, BNIP5, SLC45A3, CCNE1, DDX39A, DDR1, PA2G4, GNB1L, MYH14, TUBA1C, FANCD2, C4BPB, LAPTM4B, ARID3A, CCNB1, LIG1, MECOM, GGH, MRPS12, LACTB2, SERPINB1, CRLS1, POLR1D, VIL1, MRPL42, RIPK2, SQLE, DNAAF11, LTV1, DCAF13, POP7, CARNMT1, PPP2R3B, PAK6, TRIM28, PYCR1, BID, LMNB2, SLC12A2, TMC7, CMTM8, CBFB, MRGBP, C1QBP, AURKB, OSM, FGGY, STX16, DDIT4, IRAK2, SLC25A10, FZD6, GCHFR, RPUSD1, CADPS, DDN, RPP40, FOXQ1, PRDX5, SLC25A39, LGR6, IPO4, H4C5, APEX2, PUM3, RINT1, EEF2KMT, MAL2, RRP12, GDPD5, TMEM243, PTK7, TMEM161A, SLC25A29, MSX1, CXADR, PUS7L, MSH2, ASPH, CBX8, CYB561, HPS4, ZPR1, SATB2, PUS1, NUP153, PMEPA1, RNF126, GDF15, ZMYND8, ZNF185, IMPDH2, RAB3IP, ARRDC1, GSS, NR2C1, BACE2, EXOSC5, DTX2, NFXL1, TBCD, SNRPD2, KRT17, SLC12A8, TSGA10, ACAT2, NUP210, TTI1, CD320, CCT6A, BCL11B, POC1B, PTRH1, VSNL1, GLO1, DPH6, ETV4, COA4, MRPS35, TRIM13, UBE2NL, ALKBH2, GPRIN1, GATC, COL7A1, CEP41, ZP2, SAPCD2, SLC2A9, SLC35A2, TXN, ZDHHC13, CD55, ORC6, CCNB2, TAF2, DONSON, NFKBIB, AHCY, HAUS6, EME1, EPHB4, NOXO1, GMNN, PRODH, INSIG1, SH3BP4, HSPBP1, CAPN12, STT3B, ABHD2, WDR74, ALG8, RPIA, PPDPF, PATJ, NAA16, POLE2, BRI3BP, PHF19, ATP7B, DNAAF5, NCOA7, ASB9, DUSP2, LPCAT2, RFC4, E2F1, CEP85, SNRPG, NOP56, ITPR3, TOMM34, ELMO3, LCN2, DUS1L, CLDN3, POLR1A, SNRPD1, SLC35B2, HILPDA, TBC1D8B, ZNF155, MPHOSPH9, TKT, ATP5IF1, YTHDF1, HEATR1, SRPX2, FARSA, MAPKAP1, FHDC1, RPLP0, NR2C2AP, EIF6, RHPN1, SBK1, LPGAT1, PDZD8, MRPS30, PGM3, LAMC2, NIT2, PHLDA2, CENPN, CRB3, PPP1R35, FANCL, EEF1E1, GLYCTK, PFDN6, NCLN, SLC1A5, DDX10, HROB, CDH17, CERS6, TFB1M, CHTF18, ENOPH1, UCHL3, CLEC2D, CCDC138, BMP4, GTF2F2, RPS4X, TRIM2, ZNF707, TGDS, PPA1, SNRPB, CDKN3, FJX1, PSTPIP2, CCNE2, TPP2, MUC13, ZFC3H1, ZNF567, RPL6, CD24, ANXA13, TH, SERPINB5, BLM, PCSK9, POFUT1, PGAP2, PSMA7, TMPO, PTCD3, PDRG1, PM20D2, WDR62, TPX2, NME1-NME2, ADK, MKI67, DARS2, PRLR, RRP9, WRNIP1, RFWD3, PDCD2, NUP155, CENPS-CORT, SEC23B, CEP250, ZNF239, TNFRSF10B, ADGRG1, CYB5R2, SLC35F2, CALML3, PMM2, HACD3, MED30, SLC29A2, HSP90AB1, NOB1, NUDT14, CIAO2A, CTNNB1, CENPW, PKP1, CAD, DOT1L, PUSL1, VEGFA, UBE2V1, GSAP, PHKA1, SEL1L3, EYA3, MME, EPHA2, NOC3L, TTYH3, MRPS23, LAS1L, GTF3A, MAP7D2, SCML1, PAK1IP1, H4C3, ABCC2, MTFR2, FAM199X, KIF23, SLC39A4, TTLL4, CCT8, MSI2, MAP3K20, HOOK1, FANCI, TMT1B, TACC3, ARHGAP32, TBC1D4, CNFN, MMACHC, PLEK2, CCNF, WDR4, MRTO4, GART, COL9A1, ZNF473, KNOP1, KDF1, OBI1, SNX5, DHX34, NARS2, PABPC1, CDKN2A, IFT56, POLR3K, KCNQ1, ZNF696, CAMKMT, MCM7, SMYD3, KIF11, TBL2, RIN1, PREP, ZNF215, FANCF, RBM41, TFAM, ZNF485, FBXO5, NUP205, SLC25A22, SPATA2, GRPEL2, KLK7, CCNB1IP1, TCAIM, RAB5IF, YAE1, RIOK1, TMEM74B, GTPBP3, MCM4, SLC2A1, CEP83, RFC5, SPDL1, PMAIP1, MYB, GALE, STX1A, TEAD4, EXOSC8, HASPIN, MYO5C, LYAR, PCID2, TPGS2, RALGAPB, RACGAP1, GATD1, TFB2M, ANLN, DTD1, SMC4, ANXA2, TIGD5, DYNC2I2, R3HDM1, GRAMD2A, PFKFB4, BUB1, DNAAF3, MEN1, LIF, NCAPD3, CEL, TIPIN, CDK6, NFYA, MIS18A, MEX3D, ARL6IP1, FUT4, MTERF3, POLD1, STEAP3, ENTR1, IL1RN, AACS, IMMP2L, CPD, ARHGAP18, HSPE1, TK1, NOP16, EPHX4, RNF128, GNL3, SMOX, PTPRO, CKAP5, CLDN12, TIGD2, C4orf46, PNP, OTUB2, KLF5, DDI2, BZW2, VARS1, RPL23A, SMARCAD1, FBXL6, SCD, AGT, TTF2, URB2, LRATD2, TFRC, ZNF200, TRMT6, MRPL3, NKRF, IRX2, PPIAL4A, MTFR1, ATP2A2, RPP25, RPS15, LSM8, KLHL35, SERPINA6, MLXIPL, HSF4, HINT3, ZBTB18, GFUS, DPH7, APCDD1, CENPQ, PIGL, UHRF1, EFTUD2, SUV39H1, TEX10, ZMIZ2, IDH1, ABCE1, DCLRE1A, MAPK13, ANGPT2, OLA1, CDK4, NUP37, MSX2, RNF183, FAM53A, FAM81A, EBNA1BP2, TATDN1, UTP18, OVOL2, GAS2, CREB3L4, ATAT1, AURKA, IL1B, EPCAM, CHD6, LFNG, CCT7, SKIL, PTBP3, FAP, ELL3, DNPH1, UTP15, CFAP263, REPIN1, BRIX1, C1orf53, CFAP298, CDCA7, AFMID, NSDHL, COCH, CHID1, CPNE1, KICS2, SLC30A2, POLR3E, NOP14, MYO10, GTF2H3, NUDT1, PTDSS1, TUBG1, SGO2, PAQR4, NUP42, CEMIP, ANAPC7, PAFAH1B3, DIDO1, BIVM, CKAP2L, SPINK1, ENC1, KCNH8, ITGA2, DUSP18, BANF1, KRT19, TMEM63A, MTHFD1, CDC7, AP1S1, OTULINL, GJB1, EVPL, CHAF1B, FTSJ1, KCTD14, RNF114, DNASE1, CRACR2B, ZNF296, PNKD, CXCL1, STK26, BOP1, KRT6B, MYO1B, TCFL5, CHAF1A, CCT4, PGK1, PLPP2, CCNC, IARS1, GYG2, PLAU, ATAD3A, GTSE1, TEX30, HOXB8, AEN, DDX31, JAG2, SPAG5, TRIM27, GTPBP4, LTB4R2, KPNA2, RANBP1, ARHGEF19, DIAPH3, E2F5, HES1, PSMG1, MACROH2A1, HEMK2, HOXB6, ANKRD16, DTL, PHLDA1, CIT, BAIAP2L1, KIF20B, NEBL, EIF3B, FAM222A, IER3, IL20RA, FUT3, HGH1, DPH2, ODC1, INPP5D, NHLRC3, VAV3, GPX2, SOX9, IGFBP2, ZNF593, ZNF761, CHPF, RPE, TADA2A, B3GNT3, FAR2, ZNF792, RAE1, POLA2, SRPK1, MAPK15, ARHGEF35, SKA3, UCKL1, SOX4, MCM3, RPL13, DUOXA2, SKP2, VSIG8, TESC, TMTC4, ACP1, PTPN3, PCNA, ACTR5, LRATD1, FCHO1, PAM16, AGK, RUBCNL, AZGP1, PTRH2, NCAPD2, SKA1, PTK2, HNF1A, TUT1, WDR24, KHSRP, JADE3, SH3RF2, ALG1, EFNB1, RUVBL2, PIBF1, BYSL, PIGW, TRMT11, DPM1, NTHL1, KDELR3, ZNF202, GRPEL1, HOMER1, ACTL10, ST6GAL1, SH3YL1, DPP3, TBC1D31, NUSAP1, CLNS1A, BICDL1, TRIB3, GK, SLCO4A1, CENPF, NELFCD, WDHD1, ZG16B, NKD2, MNX1, DCK, ALDH4A1, THEM6, IL36G, DTYMK, OAS3, PARPBP, MFSD12, TIMM8A, GFPT1, LSR, MMP12, INTS13, SEH1L, PCBD1, ANAPC1, TGIF2, RUVBL1, PKP2, CCL20, NMB, OSBPL3, SLC38A10, NUFIP1, PDIA6, TBC1D16, TIMELESS, ACE2, C2, ICA1, ALDOB, SH2D4A, DCLRE1B, L1TD1, EIF2S2, FOXM1, CPSF6, HSD17B12, TGM3, HENMT1, ZP3, PLOD3, TAMM41, RHBDF2, SDHAF3, MOCOS, HMGB3, SF3B3, RHPN2, CXorf38, BSPRY, PRR11, FAAH2, RRP15, PPP1R14B, STOX1, CTHRC1, IL17RB, SLC38A5, TOMM40, PERP, CLCC1, MIF, ELK4, GPRC5A, KRT8, PPP1R13L, STIL, LYPLA1, PPAN, CNOT1, RAB15, LSM5, RPP38, MSMO1, RPF2, RRP1B, ASCC3, PLP2, CDK5R1, LIMK2, GABPB1, ZBED4, HDHD5, PDIA4, TSFM, NUDT21, AP1G2, H3C8, SLC44A3, TARBP1, CYP39A1, PSMG3, APRT, KLK10, NUP50, ARSD, AGPS, ARHGEF16, TMEM97, SMPD2, GARIN5A, YEATS4, QSOX2, PPIL1, TAF4, TMPRSS4, TLCD1, SERPINF2, DDX55, TRIM15, DKC1, NME1, IQCB1, REPS2, LAMB3, PLCB4, SINHCAF, TGFBI, SRD5A1, ECE2, EBPL, RIOX2, RAD54B, DNASE1L2, DAGLA, AXIN2, GGCT, KRTCAP3, CENPU, SPIN3, NOC2L, MMP11, ELOVL7, POLD2, CDCP1, SPIRE2, MRPS17, CCT2, TNNT2, CHCHD6, ZWILCH, CCNA2, OXTR, GPCPD1, ZNHIT2, FOXP4, HELZ2, AJUBA, DNAJC9, NOC4L, DDC, DNMT1, GINS3, KIF4A, TECR, PEX7, SLC9A7, ADD3, IFITM1, HYAL3, LIPG, TOMM20, LRRC8E, RPL28, BORA, GEMIN6, S100A11, IFRD2, PCLAF, SHMT2, DUS3L, THOC6, HMBS, CEP43, SHLD1, ASPHD1, PITX1, RTN4R, ZWINT, ATIC, UBE3D, PCCA, TNFRSF12A, SYBU, KYNU, AMMECR1, PROX1, TOP2A, FANCE, TGIF1, FASTKD4, HNMT, PSMD14, GMPS, UTP14A, NIPSNAP1, ZMYND19, RPS7, SLC39A8, CHEK1, TCF19, TCF3, ETS2, GRINA, NT5DC2, CKS1B, DSP, NOPCHAP1, FBXO44, SS18L1, TMEM147, EPHB3, ORC5, RECQL4, SASS6, SRI, SHMT1, RMI2, C2CD4B, SMG9, LRP11, CCDC93, GRAMD1A, BCL2L1, DEFB103A, TFF3, LARP1B, CCDC34, C4BPA, NEK3, PRKDC, WWC1, CDCA5, FEN1, TUBA4A, POLM, VWA8, XPO5, TRIM61, GRHL2, SLC27A5, CDK5, ERP27, RTKN, CKS2, ZDHHC9, OVOL1, RAB25, USH1C, CLDN2, MRM2, CHAC2, TMC5, ACSL5, E2F3, SND1, LIN9, CASP2, CDC25B, LRRC61, ZNF195, DNTTIP1, OVGP1, ANKEF1, USP48, TM4SF5, YARS2, SPINT2, POP5, GINS2, VMA21, SLC52A2, PNO1, SCLY, AGR2, MRPL48, SYNCRIP, NDFIP2, DHCR24, GPR35, RCC2, ZBTB33, PPIH, EXOSC4, PLEKHS1, IRAK1, APLN, COMT, SLC7A1, PRC1, EPHB2, DUSP4, NECTIN1, TYMS, ADNP, MCM6, NONO, RFXAP, SLC5A1, ARFGEF2, CHMP4C, CSTF2, SAAL1, SACK1H, PSMA1, H3C13, CDCA4, FGFRL1, CYP2S1, CCL4, SLC25A15, THNSL1, TMEM125, SLBP, NIFK, PAICS, DCTPP1, ASCL2, JUP, SMC2, BUB3, CBX2, TMEM68, PSAT1, PDCD11, RRS1, SLC25A43, GMDS, NOP2, CXCL11, SPIN4, RTEL1, NUP160, HOXA9, RAD51AP1, PAXIP1, PRKX, ATE1, SLC4A11, VHL, HECW2, CCDC120, TM9SF4, PFDN4, RAC1, ACLY, SCARB1, MATCAP2, RNASEH2A, TMEM154, GAD1, SLC5A6, OCIAD2, EARS2, PUS7, KNTC1, LARS2, CDCA8, SEC14L2, METTL3, CD46, VRK1
